Paper: PMC10018847
Gene lists read by software from the paper's tables and supplementary files (Rummagene). Names were converted to human gene symbols, whatever the organism studied; row order is not kept.

Column: 13195_2023_1203_MOESM3_ESM.docx-0-Supplementary_Table_2_Associations_between_TG_HDL_APOA1_and_AD_and_inflammatory_biomarkers_in_Dementia_patients
Caption: for TG/HDL (W = 0.39, p = 0.39) and CSF ApoA1 levels (W = 364**2**)  Additional file 3: Supplementary Table 2. Associations between TG/HDL, APOA1 and AD and inflammatory biomarkers in Dementia patients
Genes (25): B2M, BDNF, C3, CCL11, CCL2, CCL4, CRP, CXCL8, ICAM1, IL13, IL16, IL18, IL25, IL3, KITLG, MIF, MMP2, MMP3, MMP9, SERPINA1, SERPINE1, TIMP1, TNF, VCAM1, VEGFA

Column: 13195_2023_1203_MOESM2_ESM.docx-0-Supplementary_Table_1_Associations_between_TG_HDL_APOA1_and_AD_and_inflammatory_biomarkers_in_MCI_patients
Caption: A total of **1**  Additional file 2: Supplementary Table 1. Associations between TG/HDL, APOA1 and AD and inflammatory biomarkers in MCI patients
Genes (24): B2M, BDNF, C3, CCL11, CCL2, CCL4, CRP, CXCL8, ICAM1, IL13, IL16, IL18, IL25, IL3, KITLG, MMP2, MMP3, MMP9, SERPINA1, SERPINE1, TIMP1, TNF, VCAM1, VEGFA

Column: 13195_2023_1203_MOESM1_ESM.docx-0-Gene
Caption: biomarker data in ADNI participants who had curated CSF and plasma multiplex data (see **Supplementary material**)  Additional file 1. Supplementary material
Genes (26): A2M, B2M, BDNF, C3, CCL11, CRP, CSF2, CSF3, F7, FGA, FTH1, HP, ICAM1, IFNG, IL10, IL12B, IL15, IL1A, IL1B, IL1RN, IL2, IL3, IL4, IL5, IL7, SERPINA1

Column: 13195_2023_1203_MOESM1_ESM.docx-0-Gene_1
Caption: biomarker data in ADNI participants who had curated CSF and plasma multiplex data (see **Supplementary material**)  Additional file 1. Supplementary material
Genes (27): CCL2, CCL3, CCL4, CCL5, CXCL8, ENO2, GC, IL12B, IL15, IL17A, IL18, IL23A, KITLG, LTA, MIF, MMP2, MMP3, MMP9, MPO, SERPINE1, TF, TIMP1, TNF, TNFRSF1B, VCAM1, VEGFA, VWF
